Gene lists read by software from the paper's tables and supplementary files (Rummagene). Names were converted to human gene symbols, whatever the organism studied; row order is not kept.

Genes (1141): LRRTM4 CREB3L1 RABGGTA GATA4 SDC3 GNG11 PEA15 PALMD TRPC6 UNC13B TRAM2 CCDC81 IL33 TIMP3 PLOD3 FILIP1 RBMS3 LMO2 CSGALNACT1 SEC24C PELO KLHL41 ZEB2 SLC17A5 SMAD9 ABAT HOXA13 IGSF10 FBLN2 KREMEN1 GALM TRPA1 RGN TYRO3 NAV3 PLOD1 BAMBI FNBP1 LMNA MKNK1 LTK PPP2R3A PLAGL1 RIN2 FMNL3 SNX3 RGS3 GALC ST7 BNIP1 DHRS3 PCDHAC2 MBNL2 ADRA2A TMEM45A SEL1L SEC31A NHS CPPED1 PRTFDC1 ERGIC1 CDKL5 SH3KBP1 PHKA1 TNS3 XPNPEP1 PHPT1 GLIPR2 ENO1 CALCA PCDHB11 CDH6 TMEM9 PLVAP KSR1 CD248 NMNAT2 FN1 P4HA2 CD44 ENO2 ATP7A SFRP1 VCAN PLSCR5 CPNE8 ZNF432 ITGA5 SHROOM4 SERPINB8 MYLIP S100A11 CARD8 NEK5 PPP1R12B ABCA1 MYBPH MECOM SGMS2 PEAR1 LGMN TMEM88 FNDC3B GREM2 S100Z LDLR TERF1 TMEM87B SLC40A1 COL4A5 INSIG2 PLEKHG3 BAIAP2L1 KCND3 TET2 SRSF8 SULF1 MDK EMP1 DEF8 SIDT2 PFKP ZNF706 PAPSS2 LMAN2L PVR GPX8 CCL2 ITGA2 COL11A1 CRLS1 TGFB2 CSRNP3 ATP6V0D1 FDPS LAMTOR5 EMP3 BCAT2 CLEC12A TIPARP LEPR RABL6 PRICKLE2 NADK2 GNS KLHL8 KIF21B CTNND2 PLIN3 ALX4 PEF1 SBSPON KCNJ2 PFKFB4 RPRM DOK5 LYSMD1 HSPA13 CDH5 DNAJB12 LAMA2 SEC13 TPI1 ISM1 SLIT3 SMIM3 TMEM141 NSDHL GNG2 PHACTR2 DAP3 CALD1 HS2ST1 GLUL C1S FTL COL6A2 BMP7 TMEM200B RASGRP1 TRIM5 AP2S1 CYB5R1 CD320 TMEM263 PATL1 PPARGC1A JAK1 MAGED2 NME4 LGI1 TRIM55 CDKN2B ARHGEF40 SPON1 LOXL3 KCTD21 FAM114A1 FRAS1 COLEC11 FDFT1 SPRR2E ITFG1 TXNIP MEIS2 TMEM119 LAPTM5 P4HA1 SSR4 NEFL UACA SERPINE1 ARPC2 CD276 THBS1 TMOD2 TMEM100 APCDD1 MBNL1 SMARCD3 FZD7 GRIP1 TSPAN5 ASB8 TBC1D19 PLXNA4 FIBIN PSMG3 NDRG2 GALE UBE2J1 KIFAP3 TMBIM1 SLC41A3 AXL CD151 COL8A1 COPG1 IGF2 NDNF WNT2 ADAMTSL1 GBGT1 F2RL2 BEX1 FBLN1 CADM1 PNKD NETO2 PDPN AFAP1L2 ADAM9 P2RY1 COL24A1 DYRK2 TXN2 TNC PRRX1 VIPAS39 ANGPT1 PAM DKK2 SRGAP2 NPNT PEX11B RSPO2 PCDH7 RHOBTB1 ADGRE5 SOX5 POSTN SPRY2 TANC1 GNG4 USP4 PIP4K2A VPS28 PHTF2 RHOH CYP1A1 CAPN2 RHOJ POFUT4 SGCE EMC1 NUCB2 GBE1 GUK1 GLA VCAM1 BDNF LPIN1 TBC1D7 SEMA3D HGSNAT DAZAP2 ATP6AP1 ANKRD39 FBN1 CTSE EDNRA MCAM RGS2 ETHE1 FURIN PRKCE SH3RF1 C3AR1 MYO1B FOCAD LYN CHCHD2 PGR LAMB1 CYB5A HS3ST4 POGLUT1 MAN1A1 PEG10 LRP11 C18orf63 DOK1 SAMSN1 HNF4A DNM3 SMYD3 SELL SEZ6L NUCB1 TLR4 SFXN3 KCTD12 DDAH1 NID1 ADGRL2 ADORA2B KDELR2 FAH BRINP2 PLA2G4A DGKH PJA2 DLK1 TES ERCC1 ITGAV NFATC2 BHMT CRYZL1 PDLIM3 FJX1 MAGED1 SYTL4 TUBB4B PLK2 NDUFA12 ADTRP HAAO AGPAT4 SVEP1 DYRK4 SERPINH1 DLL4 ADHFE1 PTPRD NEFM PFKFB3 ING4 TCAF1 SLITRK6 MFSD11 SEPTIN7 KCNMA1 MTFR1L FLRT3 STARD3NL CST3 COXFA4L2 SH3BGRL3 ROBO2 SORBS2 CTSL ITGA4 PRKD1 PAG1 HHIP TPD52L1 NFIA KDR SDF2 HHAT LGALS1 ABCA4 COMMD9 CNPY4 KALRN GAPDH AUP1 CIZ1 AMPD2 NFATC1 GPD1L CSRP1 TMCC3 AAMDC PABPC4L COL6A3 CTSB STX12 SLC46A3 TM4SF1 HS3ST1 P3H3 VTN RBMS1 APOA2 F2R ERG EPHA7 CALCRL HMBOX1 CLEC12B ST3GAL5 PDLIM5 ALKBH3 DET1 TUBB6 RNF217 MRPL24 NSMAF ADAM12 CDK14 TRAPPC2L CHMP3 GGT1 BTBD19 GFRA3 DCHS1 ZNF318 LOXL1 RAB5B CPXM1 PCDH11Y PPIC MRAP2 RERG CLCN3 MPP4 ARHGDIB SLC35B2 ATP2B1 SVIL MAML2 COL5A2 COL4A2 RGR MPPE1 LRRC4C MAP3K1 NAALAD2 SSH1 MAP1A MGST3 MEF2C TIMP1 PDE4B CCDC167 RANBP3L TFPI2 HS6ST2 HTN1 DLG1 ACVR1 HP KCTD20 TMEM120A IL7R TSPAN15 EGLN1 NCALD GBP4 COL27A1 PTPRN LAMB2 LMO3 TNFRSF19 UST PRCP GLCE ECE1 GBP5 GNG12 COL1A1 TMEM117 NDUFAF3 IKBKE SULF2 C1QTNF6 NRP2 SOBP NDRG1 FAM114A2 COPS7A TBX20 CDK6 P4HB RPS5 PCDH11X CD99L2 HTRA1 C6orf89 TVP23C ZNF70 BTK LRP1B ESAM PTN PPIB PRAF2 CNR1 HSPB6 FKBP10 CTTN AMPD3 EVI5 OLFML2B PDLIM7 VWA5A KIAA1671 TFPI TMEM150C GAP43 CD63 DPCD MICAL2 TUBA1A ARSD ARL10 PLAT TRABD2B PPP1R15A NTM PARVB PFKM TDO2 FKBP9 BNC2 ERAP1 ENO3 SPTAN1 NCS1 AKR1B1 ADAMTS18 TMEM97 PHF21A TNS1 RHOU MMP1 CDK5 FREM2 IL6ST NEU1 MMP28 ANXA1 CDK20 DCTD COL4A1 CHRNA9 PDIA6 NDP SRPX ARHGAP15 ORAI2 TSPO PITPNB UTS2 ITGB1 FREM1 SHOX2 CD109 COL19A1 COPS8 ANKS1A ALOX5AP ALX1 PLA2G15 CDK15 AKR1C3 EPHB1 FYN SLC30A10 TCTN3 SMIM8 DEPDC7 GOLGA1 SPC24 CYP4X1 PAQR8 TNFAIP6 LRRC41 PCDH17 NTRK3 HGF RANBP10 SLC18A1 TRIM38 SLN COG5 NEDD9 SETBP1 NXPH3 LOX SH3GLB1 LEPROT KCNS1 ENPP2 TGFBR3 GPC6 CCDC80 COL4A6 HEG1 NLGN1 INPP1 KLF3 ANGPT2 TMEM132C LUM RASL10B HAND2 ALDH1A2 TMED9 CNTNAP5 ZNF624 HEPH CHN1 ITIH5 SPRED2 TECRL BMP6 MICU1 DENND1A ABCC10 XYLB H6PD CNN3 CUL7 IFI16 ENDOD1 ABHD14A NCR3LG1 KYNU CALU MMRN1 CA3 PCBD1 ARL4A FXYD6 NMUR2 TMT1A RPL3 CUTA ELK3 PLCB4 AQP1 TBX5 IL2RB POLK TRIL AMOT COMMD3 ITGA3 IRAK1 UNC5C ACP2 NFIL3 HOXA10 NT5E PLCL1 MYRF GFOD1 ISG15 GPRC5C ARSI RIMS3 RAC2 PRR9 SLC25A17 WDR13 TEX264 TOMM34 TMEM106C ANXA2 ADAM10 SLC35F6 LIMCH1 FHL3 GSTK1 ZNF331 ANO4 RSRC1 DUSP3 ARID5B ISLR PHYHD1 CLIP4 NOTCH3 SEMA3C ADAMTS9 KCNK10 ENTPD4 LGALS2 SLC29A4 SYNPO TEK SGCG RASA3 SLC19A3 GFOD2 CDKN1A LMBR1L ITPRIPL2 MSRB3 STK17B STT3A SOX7 RAB34 LANCL1 GAB2 TMEM200A PCDHAC1 TECR FLRT2 TNFRSF10D AHNAK FAM124B CDHR1 NFATC4 ATOSA CAST PDGFC CALCB UBXN8 SCML1 NIPAL4 ADAMTS2 ADCY6 ASXL3 P3H1 CTSC DERA PECAM1 SLC7A7 ACAT2 FES RAB32 MYL10 TRPT1 PTPRB MED8 MCHR1 SYNE1 MASP1 SH3TC2 ATP6V1F PDIA5 EDEM1 TNIK GRINA CTDSP2 PRC1 ARAP3 SYTL2 MS4A4A FITM2 JAM2 BGN MOB3A CTHRC1 DTX4 AP2M1 SNCAIP SCARA3 RGS5 PALLD SLC35A1 PITX1 ALDOA ROR1 TSC22D3 CYTL1 COL5A1 STX3 C6orf163 OIT3 SIRT2 CYP2J2 GATM PGM5 ACTBL2 PRSS23 SCMH1 ENTPD3 GPX7 SASH1 GFRA2 CFI IL1A DIRAS2 DYNLT3 ETV3 IFT57 ATF3 NKAIN4 AADAC CTSV COX8A NEK6 MPPED2 LPGAT1 ANTXR1 TNFRSF10B PRDM1 SERINC1 FKBP14 AKAP4 SMPD1 FMOD DENND5B CYP1B1 VIM ASTN2 ECSCR AHR GLI3 CRHBP RAB1B PROX1 SRPX2 THSD7A CYTH2 RNASE1 REPIN1 S1PR2 PRDX6 SLC1A3 ALCAM ARHGAP18 MLLT11 LOXL2 FEZ1 F5 SLC4A4 AQP9 CYSLTR1 MTUS2 ADAM23 CHI3L1 CDO1 DAP SPARC PAMR1 TGFB1I1 PIR CACNA1E RETSAT EGFL7 SIL1 MYH15 CSF1 RARB THSD4 NNMT CHID1 CDKL1 B2M PITX2 ART4 AP1S1 ENC1 LTBP2 ARHGEF3 LPAR6 RALB AP1S2 RAPGEF5 TSPAN13 TLL1 MGAT4A BRWD3 BCO2 ST8SIA4 ADGRL4 OSBPL10 ANGPTL4 MUC12 CXCR4 PLAC1 MYDGF PMP22 ELOVL1 CLIC1 S100A10 FRMPD4 COL1A2 CST1 COL15A1 ACVRL1 ZFHX3 MXRA8 PRR5L B9D2 KCNQ5 TBX4 HSPB1 IFT22 EFR3A S100A6 EXT2 RFTN2 EIF2B3 GALNT8 ITGA1 PARVA PRKCA MYL6B DAB2 CIPC HTN3 UBR3 VPS11 BICC1 GLRX CD55 PCOLCE TLR6 CYSLTR2 LIX1 B4GALT1 TWIST1 TRAF6 PWWP2A EFNB2 TSPAN6 CSRNP1 ZCCHC24 TBX2 SAXO6 GPX2 IFITM2 MBD5 SETD7 SST CRB2 TGFB3 PLD1 ARMCX2 ARL6IP5 AKR1B15 SCUBE3 NRP1 RRAS MYL4 PRPH FABP3 RALGDS ARMCX3 STON1 SH3PXD2A ATP1B1 FGL2 LMCD1 PHLDB2 NCSTN GSTA2 LDAF1 TNFAIP1 PRMT2IP NID2 S100A16 TGFBI TPM1 DENND4C ATP6V0B KLHL4 STAR DPYSL3 VAMP3 FKBP7 SRGAP2C TULP3 ICAM2 EGFLAM KLHDC8B RGS13 LRRC32 PMM1 SYNPR S100A4 TUBB3 GJA4 MMAB GNRH2 EFEMP2 LINGO2 ANKRD50 ADORA1 DCN FHOD3 TMTC4 TRIM9 CHD9 ERBB4 WDR83OS MSN HMGA2 ACKR3 PPFIBP2 JAM3 S1PR3 HOPX RELN CD47 STMN2 AKR1C1 NCK1 COL3A1 ZFPM2 IGF2R CDH10 NPR3 HCFC2 PLIN2 KLHL14 MMP10 CLEC1B VASH1 ACO2 APOA1 MVK PTGR1 DACH1 PCDH18 COL18A1 SSR2 MVB12B CPSF1 SLC39A2 HSD17B11 ST6GALNAC3 PCDHGA10 HADHB SOX6 ADAMTS12 ETFB ALPK3 ASAH1 MLLT3 PARM1 TMED4 ABCB4 ZNF846 CRISPLD2 TSC22D1 PHC2 PBK ATP7B OXR1 IDH3G CAMK2A HEXB ECM1 SHTN1 CRTAP KRABD4 DGKD SEMA3A PID1 DDR2 EDIL3 COLGALT1 SLC24A2 RGS1 EIF1AY HAPLN1 SELENBP1 CASP7 TSHZ1 PON2 GLRB STXBP6 LIX1L FLI1 PAPSS1 ISL1 SDK1 ELOVL2 GSTP1 TAGLN2 GNA14 STC1 PLAUR PAPPA LRRC17 IGFBP5 FAT4 ACTA2 INHBA TMSB4X FXYD5 CPED1 HDAC7 FLT1 TMEM222 DUSP4 PKDCC HAVCR1 PDE11A SNAP25 B4GAT1 MEIS1 FAM78B LAMA1 SEPTIN6 DCP1A MORC4 ALAD ZNF385D EDARADD TUBA1B TNFSF4 BTN2A1 LNPEP CERKL ADGRA2 LRRN4 HS3ST3B1 ALG14 ACTC1 KDELR3 CALR PHF19
Column: EMS143927-supplement-Supplementary_Tables.xlsx-Table_3B-Unnamed_5

Genes (1835): VEZF1 NDFIP2 DLST CFAP92 EIF3M CFAP95 KIF15 CCDC181 TMEM53 SF3B3 CENPK PPIP5K2 PDCD5 IFT20 TRIT1 CALCOCO2 UBQLN1 PLPP1 NANS CFAP126 RSPH4A MRPS25 PCNX4 BCAP31 SERPINB9 VTA1 CLCN3 AIMP2 DKC1 GTF3C3 TMSB15A HAS2 GNPAT RABGGTB CEP126 IRAK1BP1 OSCP1 PSME2 WWP2 USP32 TK1 MALT1 ATG3 SPEF2 CTXN1 TOP2A CAPZA2 PABPN1 TFCP2 PPM1L DCTN5 PIK3R4 STARD7 SLC7A11 SRPK1 SDHB DNAH12 AK7 CDK2 HPCAL1 ANXA6 ELP2 MAP1A RPL23 MAD2L1 TMEM67 PSMA2 ICA1L ANKRD42 NTS XKR6 NADSYN1 STK4 SCARB2 MICU1 SELENOT KHDRBS3 NPTN VPS26B MYO6 SCGB3A2 TKT RFK ATXN1 ECRG4 SERINC1 CMC2 ZSCAN2 CCDC30 ETV1 SKA3 OSBP UCK2 TAX1BP3 ELL2 SLF2 MXRA8 CPVL UBXN10 CD9 GIGYF2 MRPL18 TLE5 PDHA1 PREP CCT6A GCC2 DCAF6 NPDC1 MCM10 ENPP5 SDCBP RCHY1 SNAI2 GMNC NR1H2 IQCK FLRT3 CTNNAL1 FOXJ1 SLIT2 CMTR2 LRRC9 TTLL5 POU5F1 TLE4 RPL18A POLI ARMC3 CIB1 RALGDS RPL37 RALY SAXO4 XBP1 BRIX1 NIFK RPS14 GPC3 HNRNPL TAF9B PPP1R12B PCBP1 CFAP144 MIX23 CCNT2 NTM CRIP2 GINS2 TSPAN6 CALM3 CFAP251 SEC11C DNAAF5 NUDC TTF2 GRAMD1A PRKCI RLF DDAH2 MOK NLGN1 TOMM22 MORN3 TMX4 PICK1 ATP6V1G1 ADAMTSL3 CCDC28A ZNF268 IFT27 PPP1R14B ZDHHC2 SRD5A3 GADD45G HK1 PBX1 HSCB ADM GEMIN8 GTF2F2 TMEM170A CPXM1 RPL17 HSPA2 DHX38 HCFC1R1 COXFA4L2 ACVR2A ALYREF HBP1 COX14 ANKRD66 CTPS1 JHY ANAPC16 RPP40 RUVBL2 DPCD TIPE1 SFPQ GDE1 TLN2 STYXL1 COIL ORC1 BMP7 PRSS1 NUDT14 CRABP1 MMP15 TERF1 PSMA4 GNB1 USP6NL ELOVL1 FBH1 TMEM164 TUBB4B PALS1 BRD3OS GOLGB1 GABRA2 TM2D2 FAM162A MRPL33 CYB5A SPOP S100A11 DHX16 SH3BP4 PFDN6 MTF2 DNAJC17 RFX2 TANGO6 FBXO2 RBIS PSMD11 LRRCC1 NRG1 KIF13A BCAS4 PAICS MRPL32 WBP11 RPL27 ARMH4 ZNF277 ENKUR ARHGAP39 DYNLL2 JUND EIF4EBP1 DDX19B SIGMAR1 TSPO SEMA3D EIF5A ELOC TRIM27 SKA1 DDX55 SLC41A1 SPAG5 LSR SRSF7 OIP5 TRIM2 RSPH1 ORC4 ATP5MC2 BFAR ZNG1E CDCA2 AIMP1 USP53 ANKFY1 SMC2 SELENOP STOX1 MRPL53 UBE2L3 SLC39A10 ELOF1 MEA1 PPAT PGRMC1 ZC2HC1C OXCT1 IVNS1ABP TUT4 GPATCH4 SKIC3 SFRP1 DRC9 RSPO3 WNK1 PRPF40A CCDC191 PLIN2 UFC1 BID TPM2 CAPG COPG2 NQO1 RER1 PSENEN TUBB CENPS BAG6 MRPS34 UCP2 CFAP44 MTHFD1 CENPM DAZAP1 EOGT DDX24 NDUFS6 NABP2 RGS12 SPARC NFE2 RPS6KC1 CHORDC1 MEST POLR3G ATP6V1C1 PTN FHAD1 NKIRAS2 SIPA1L2 MIB2 CFAP91 TUSC3 SOX15 PPA1 HNRNPDL MGST2 LAMC2 MEAF6 LRRC10B SEC22C PTTG1 RPL37A DYNLT2B MT2A CYTL1 IL6ST CEP290 MTHFD2 GALNT10 C3orf38 IFT70A ALDH2 FBL DAP3 RP9 BTBD2 RAB29 STRN4 ADGRL3 PARPBP CDK6 TANK PTGES2 TGFBR3 CFAP107 ZFP42 CEP19 EXOSC5 TAX1BP1 SLC35A2 SPSB3 GON7 INTS14 CACYBP PROCR SPAG1 MRPL38 RFX3 RAD54B GGPS1 MORN2 DPYSL2 DHX33 CUX1 NCAPH LIN28A PHTF1 ZWINT SLF1 TNNT1 BUD23 ANXA3 ZBTB10 NIT2 FANK1 C22orf15 B2M TNNI3 RND2 ID1 C20orf96 HPRT1 SEC14L1 GNB4 MTF1 MRPS27 EIF4A1 ZC3H15 SMC4 DNA2 FNTB GTSE1 PACRG RNF185 ZPR1 HJURP PAK1IP1 DRAM2 CIROP PML DRC7 AKAP9 NUDT1 MRPS23 SRM IFT57 FUS PPP1R37 HNRNPH3 CCDC170 YEATS4 DDX56 AKAP14 EFHC1 MRPL37 CALM1 PBK CDK10 AFG3L2 HSPA1A IFIT5 DDT NUCB2 MRPL45 WDR73 DIXDC1 GSTM1 YIPF5 TMED3 DNAH9 CLIC4 TCP1 DUT PAFAH1B1 PKP2 PPP1R14C BEX2 ZNF274 ENTPD6 SNRPB KIF20A CCP110 ZNF761 SPRYD7 EFCAB12 SOD2 ZNF654 KLHDC8B KIAA0753 AJAP1 SAT1 AIF1 STK25 GLB1L2 ZNF444 PPP4R2 C12orf75 MAP3K8 DSP ABHD10 RAVER1 KAT14 SPATA33 SERPINE2 DCXR ANKRD37 DDX42 KMT2D CAPRIN1 TXNDC17 TMEM45A RBFA H2AZ2 EIF3J CFAP70 PCOLCE2 TCF7L1 SNAP29 C1QTNF12 SRSF1 FOXA2 ACOT7 USP15 LCA5 SWAP70 SPMIP6 YPEL1 MT1X HMBS MRPL23 NME4 C5orf24 LRRC23 ORC6 PERP ACTC1 EFCAB10 IGDCC3 ATP5MC3 PGP ST8SIA1 PDIA5 DST MMP2 DIAPH3 METTL8 GPC4 SIAH1 FBXW9 EPHX2 FOXF1 MASTL IFT88 AP2A2 NME1 PIGQ ANKS1B RC3H1 GSTM3 TMEM50A MAP7D3 OXSM LARP7 FBXO17 NUP37 POLR2G MLLT1 TRAPPC4 CMPK1 TSR1 PSME3IP1 TTC5 CAST KIF11 H2BC5 PRKAR1A TSPAN2 RPL18 SDHC SLC5A6 HNRNPH1 RTCA ERICH2 CDH1 DEGS1 TYMS CFAP46 B4GAT1 PRPF38A UNC119B ATP6V1D YWHAZ UGCG FARSB TUBB6 DTX3 RPS27 PAXX DENND2B MEIS1 CD320 ZCCHC17 EFHB AP3M2 C1orf52 SYS1 MIPEP MAPK15 GADD45A DCDC1 SPATA20 PDCD11 CYSTM1 INTS13 CFAP36 LIPA SNRPD1 CTBS CENPU IDS RPS7 CCNE1 TMEM232 MRPS15 POP5 METTL5 IMPDH1 TMEM231 ATF7IP RPS16 KIF20B CHN1 DNALI1 C8orf58 HSBP1 ZFAND6 INSR MNS1 C17orf75 TMEM141 NPM1 JKAMP SERINC5 VAMP8 USP25 UBALD2 CBY1 DAAM1 HMGB1 BCL11A TMEM135 EML1 DESI1 UBE2N NLRP1 SPAG16 ABRACL COL4A1 DNAH5 EFCAB11 MRPL35 LRIF1 PGM2L1 ARHGAP28 CIRSR RNF182 ASF1A GK SOX4 FBLN2 CNIH1 MDFIC RPP25 SETD5 TMEM94 AGTRAP SYT1 POLR1F ENSA PIK3CA NPHP1 MUC12 PKN1 PSMG1 LMO7 THOC1 MCRS1 DTL CYB561 BKGD RAB31 RIIAD1 EEF1AKMT2 RAD54L WWTR1 UCHL3 ATF6 CSNK1G1 CFAP263 BIRC5 CCND2 UNC119 ZNF254 EFHD2 ADPRS CEP162 ZNF18 CCNO MTRES1 TARS1 VWA5A MDM2 GPT2 EPS15L1 ODF2L IMMT JOSD2 DUSP16 MSH2 DNAAF10 ARL13B MIS18BP1 WDR20 FASN COX7A2L TIMM17A CEP112 EPCAM DRG1 GNAQ NUDT21 C1orf198 PIERCE2 CAPSL CDC6 DHFR DNMT1 HYDIN NDUFAF3 INPP5F NDUFAF4 DACT1 SDF2L1 WDR54 MAP2K6 MYBL2 PRIM1 LRP2BP SSBP2 NCOA4 ANXA2 RPS20 CSTPP1 IGF2BP1 CADM1 ABCF1 MRFAP1L1 GKAP1 SRRT PPIL4 MACROH2A1 CCNC MCM3 MCM5 MTFP1 TCOF1 ZFP36L1 DNAI3 SUV39H2 RPS5 PLAAT3 TP53BP1 ILF2 CDC25C NDUFAF2 FANCI CFAP90 RHNO1 PPP1R35 RPS21 TMEM37 ARMC9 TGFBR1 PSAP TNRC6B COPB2 CWC25 MCTS1 SLC7A2 KRT19 GAA CAPZA1 PKD1L1 DENND2A COA6 HIGD2A H2AC6 PKIB MCOLN3 ATP5PO PAIP2 NSD3 CCNH SMCO4 MTREX GRWD1 CCDC88C CHEK1 ODC1 BLMH MTA3 SLFN5 CLXN NOP58 MAGEF1 TUBA1B NEMF MED25 HOXB2 RNF34 SLC35E3 ZNHIT2 KCMF1 PDE4DIP ARID5B SEMA4C LAPTM4B ARL4D COPS7B SHTN1 LEF1 YTHDC2 TFF3 CCDC82 RIOK1 ATP6V1A CEP97 COTL1 ZNF90 RPS10 METAP2 NUF2 EMC6 C1orf122 TNFRSF11B RGMB DBI RPL30 MLF1 TRIP13 TWIST1 NICOL1 CENPX CRLF1 TMEM14A UTP18 PLEKHJ1 NSA2 STK33 WDSUB1 TNIP2 CA12 TACC2 IFT74 ZMPSTE24 ESCO2 RPS6 VPS39 IFITM2 WRAP53 PCDH18 RAB3IP POMT1 CCDC125 CDK4 IPO5 TNPO3 PTPRJ EXOC7 SLC15A4 BEX4 KIF9 SRSF5 DKK1 GOLM1 WDPCP USP8 PCLAF G6PC3 H3C2 SP5 CRIPTO MAPK6 FBXL20 DECR1 DRC8 S100A13 SZRD1 ERI1 PABPC4 EEF1B2 PPP4R1 IER3IP1 SRARP TIA1 NECAB2 TACC3 STARD4 TTC8 NEDD9 FDPS SOCS1 UBE2V1 ATOX1 PMVK PNISR ZNF195 PLPP2 TMEM218 FIBP SLC25A26 TUBA1A DYNLL1 EXOSC9 ZFYVE16 RAD51AP1 WDR77 CDCA3 CENPA CLSPN FSTL1 AAGAB APOC1 DNAL1 NDUFS7 AKIRIN1 EIF2S2 ORAI3 NR1D2 WDR76 RABEPK PLA2G12A EVI5 PRELID1 PLXDC2 PITPNA RDX EXOSC8 BBS4 TTLL7 NEK5 RPS23 ZNF8 SNAPC5 CYB5R2 FREM1 PSMB4 BGN SLC12A7 C22orf39 RILPL2 UBE2G2 IL17RD GLIPR2 PDGFRA DENND6B LSM6 PUM3 ZNF414 DRC12 UBTD1 TMF1 THOC6 ARL3 CYP2S1 RET RUVBL1 TAGLN2 HCCS RPF1 SNX13 TOE1 PMP22 YARS2 SLC16A1 DYNC2I2 CFAP74 GSTA3 PDLIM1 SKIDA1 HOXA1 EIF2S1 LIMD2 FAU IFNAR1 SAFB2 TBXT RBL2 SIRAL2 MCMBP SLC25A53 RANBP1 GSDMD DNAJC9 KIF2C RPS4Y1 NOB1 TAF1B RING1 DERA SRI PTER RPGR CDCA7L ARFRP1 ASNS MAPK1IP1L CFAP52 ZNF614 CFAP77 TPPP3 PRICKLE3 NUSAP1 ST3GAL6 CDC42SE1 CYP11A1 CFAP298 TPX2 PDLIM5 KIF22 RPL14 GMPR PRSS8 GJA1 RPP38 RFC5 GNAS MATCAP2 SAE1 IFI27L2 CDADC1 PLAC8 CDC20 IQGAP2 POLE2 FBXO22 MKI67 LRRFIP1 CENPV RRBP1 NRIP1 MRPL22 TPRA1 PLEKHA5 PCNA EBNA1BP2 PPP2R1B TTI2 SLBP CTBP2 DNAJC16 COA4 RRP36 CCDC146 WDR35 IDH2 MZT2A ATP1B3 TAF11 DUSP18 VPS26A FRZB IDI1 TPD52 NOL8 CTNNB1 ATP1A1 CCT3 DCUN1D5 HMGCL ATG5 PDCD6 NDUFAF8 CCT5 IFT81 WIPF2 SBK1 SLC43A2 SNUPN ATG9B PITPNB VDAC1 CKS1B NME7 SERPINI1 C1orf35 BUD31 LENG8 LRAT ATXN7L3B PIMREG BCAT1 ZMYND19 ZMIZ1 DYNLT1 RBBP5 ABITRAM ORAI1 ARID2 ZNF571 MYEF2 NME2 LIAT1 NAA50 STAMBP COLEC12 TRA2A KXD1 SLC26A2 HAGH TTC29 FAM216A C1QBP CYB561D2 C6orf62 EFCAB14 SARAF LGALS1 ARL6 GATA3 TMBIM6 PRR13 PHYHD1 SLC25A14 SYAP1 DHRS4L2 CFC1 ANKRD26 NDUFA7 CA11 DOK4 BAG1 RFESD AASDH FLRT2 OTUD5 LRRC18 TSGA10IP LRRC40 CITED4 DDX46 CTSL CCNB1IP1 UTP4 DTYMK SKIC8 CLDN6 LRTOMT SKAP2 ENKD1 CADPS DNAH6 SUCLA2 TMA16 GABPB2 MIDEAS STX2 ACAT1 AGPAT4 PITPNM1 GINS1 HSPD1 GSTO1 WHRN CETN2 MPP1 PTBP2 JPT1 CLDN10 PARP2 LRRIQ1 WDR5 ODAD4 ANKZF1 ABCA7 ARSK TPM3 ZNF449 BTBD3 SACK1D LMNB1 DNAAF4 SFXN4 TPBG SLC30A1 PLAAT1 FAM168B HMOX2 TOGARAM1 RSL1D1 SOCS2 PKP4 PBXIP1 BAZ2B SUPT3H CS LSAMP USP3 RPL32 BOLA3 S100A10 PSAT1 HNRNPF DCPH1 FAXDC2 ARL4A CIBAR1 ZBTB1 FKBP5 METTL27 PSMC4 NIPBL STX7 PPM1H GABRP HINT1 LRATD2 MYL4 GLDC KDM3A KDM5B TMEM97 AGBL5 CALD1 HMGCS1 EIF2B3 RBM3 COX5A RHBDD2 METRN TSC22D1 APPL1 RNF115 SMIM14 CFAP45 CHUK NOL12 TNIP1 WASHC2A HSD17B10 CDH2 PTPRM RAB36 PIBF1 CDCA8 RPL28 VRK1 UBE2T JPT2 POLE3 ELMO1 DDX52 KIF5C AHI1 NOP56 LARP6 NLN TBC1D8 EMD GTF2B CMSS1 UQCC5 INTS5 SAR1B HNRNPAB MAP6 CUL4B SRRD CEP295 TCF12 HEATR6 ERMAP RFC4 MCCC2 MPHOSPH6 RTN3 NOTO CFAP43 HSPBP1 DNAJC11 SAMD3 FAM76A TRAM2 TBL1XR1 IMP4 TTC39B HIRIP3 RWDD4 NFKBIB TSPAN12 APOA1 YWHAH CDCA7 SMS MESP1 RPS3 SLC38A3 CNPY2 DAW1 PHF3 VRK3 UBAP2 ZNF445 ASAH2 CNTNAP2 FAM229B FOXB1 TMED2 WNT3A NR6A1 NDUFA6 CCDC160 DALRD3 IFT46 CYCS TMEM147 TGIF1 CSRP2 BAMBI GTF3A TNNC1 DNAH1 IFT52 FASTKD4 PCMTD2 UFD1 B9D2 ID2 FN1 MAL2 DNAJC24 CBR1 VRK2 DRC1 PLAG1 KPNA5 TMEM116 TIMM8B CDH11 DDX5 TCF15 NOP16 PIM1 ADSL TTC17 FAM47E USP54 PKIG COX20 B3GNT2 ANKRD45 DHX40 SPAG4 BORCS5 SAMD15 NHS ASNSD1 SYTL3 DNER TIMM44 DUSP1 BBS9 COL3A1 ARG2 APRT PIH1D2 ADAMTS16 TMEM216 IFT22 EEF1AKMT4 RBM41 KRTCAP3 TNRC6A MAP9 SRGAP2 DYNC2H1 CCNB2 RPL26 PPIL1 RGL2 TERF2IP MBD5 ATP2C1 BAIAP2 UBXN4 CCDC24 COPS8 FBXO16 RNF5 SNRPA DNAL4 MBOAT2 HES7 MYSM1 WDR27 B4GALT2 PIGV CLBA1 LIMCH1 DDRGK1 FASTKD1 NCAPG OCIAD2 TCEA2 MND1 ASAH1 NCKAP1 MRPL51 MRPS22 MYADM DRC2 VCPIP1 MAT2A MED23 PHLDB2 SPINT2 YTHDC1 HSPA9 PLCXD1 NOG NPM3 CHMP2A TMEM256 STARD10 TMEM121 SPAG6 POLR3K ERP29 UXT TSTD1 JUN RND3 NAA15 TBCA COPS3 RPL36A CMTM7 SETDB1 ATP6V1E2 IFI27L1 MAPK10 NDST2 TTK NEK11 NBAS LDB1 POLR2I HK2 ALMS1 IPO8 ACAD8 PJA2 SLFN13 RPLP2 GRM4 SCD5 HEATR5B FHL3 ZBBX CFAP53 CTSV PRRG3 INTS2 NTPCR CMTM3 EFHC2 DEF8 MRPL15 HSPA4 SRSF2 FANCG ANGPT2 ESRP1 UHRF1 MRPL2 RTN4 MTBP ACAT2 BMP4 DPY30 KIAA1958 CNIH2 PRPF4 AK6 SHPRH CEMIP2 ZMYND10 ITGB8 ETFB YWHAB CCDC92 PPP1R17 HEBP2 DCTPP1 MYCN CPSF4 DDX17 SPPL2B LIX1 PRSS2 UBE2F SH3D19 GTF3C6 LRR1 TMEM160 CDT1 INTU CCDC184 MSX2 TUBG1 DYNLT5 SHH CRIPT EVA1B PIERCE1 DYNC2I1 PINLYP DMRTA1 TCTN3 TAF10 ARPC1B ZSWIM1 NIN WWC2 PGRMC2 COL13A1 SDHA ZMYM5 CENPF TPGS2 MXI1 RNF11 CNTFR HSPA14 PTCD1 IGFBP2 PLGRKT GOLGA2 ATP11C CCDC148 ATAD2 XPNPEP3 BBX SIK3 CFAP210 RBM47 PRKX GATA6 EMP3 PLXNB1 SKA2 CENPN DLC1 MFAP2 CGNL1 CIMAP3 BCL2L15 ETFA NDC80 ABCD3 YPEL5 SPA17 DPYSL3 GABARAPL2 FAM219B DNAH7 NUDT22 GSPT2 PNRC2 IFT54 FAM81B SAXO6 TRAK1 MLLT11 GMDS RICTOR CFAP300 IK SHISA6 TMSB10 FAM161A DLGAP4 TDRD3 SUPT16H RABL2B WDR43 MRPL24 STX5 RPGRIP1L AURKB IGSF1 SAMD4B UROD LYPD6B NEO1 BAZ1A MRPL14 CC2D2A VKORC1 PIGBOS1 TSGA10 MELK KPNA2 ZNF114 TIMM10 CCDC34 LSM1 BZW2 HAPLN1 TAC3 SSBP1 NOL7 MID1 ITGB1BP1 TLCD1 PPP1R1A RASSF9 AHCYL1 PFDN2 SNX2 PDE9A DRC11 TIAM1 TRIM5 SYNCRIP ERICH5 SSR3 PRDX4 RABEP1 MPZL1 TSLIG1 F11R NKD2 AMD1 BST2 PCM1 SENP3 ZNHIT3 HOATZ EML4 DIMT1 KIF27 SOX9 RPL11 NFE2L2 PSME4 MTERF3 TRERF1 RNASEH2B CCNA2 PCMTD1 BBS1 KCNG1 EIF4G3 LYRM4 LBR ZSCAN1 PTPN13 TDRP GAD1 CORO1C TROAP GET1 POGLUT2 ZFP14 CABCOCO1 CPPED1 IFITM1 DZIP3 KDSR INPP5A H2BC9 REV3L SDAD1 TENM3 SVIP ALG3 CRIP1 RTL10 STXBP6 RPS18 CISD3 USP14 CFAP20 EEPD1 ARFIP1 ANK3 ZDHHC1 GGA1 HNRNPU HSPE1 HIPK1 UBE2C PPAN RPS9 KEAP1 ATXN10 TRIP10 AURKAIP1 FADS2 PFDN5 C12orf76 RALGPS2 MORN5 PSMB5 ZFAND2A UBE2S FSTL4 PA2G4 P4HTM SNAPC1 WLS SNRPF PNPT1 PAFAH1B3 VAMP5 YBX1 DNPH1 SPC25 CDKN3 STMND1 GCNT1 RRM1 RPL35 GGCT MYO5C STOM RRM2 MAP1B IFTAP ZKSCAN5 QSOX2 CEP135 LRRC49 DBF4 PAK2 PRTG CBX3 CHRD PCDH9 PPP2R5A SLC39A8 PLTP NDUFB8 NEIL3 DDR1 PRICKLE1 RAB3B IFT38 ABCE1 GOLPH3L CNN3 CEP57L1 MAGEH1 RPS24 TTC21B ZC2HC1A HAND1 MESD LY6E CHD6 IFT43 ZNF518A ETF1 PAM TEDC1 CKS2 SUB1 BLVRB DRAP1 LSM7 OAZ2 MRPS11 VPS13C KLF5 IARS1 ENTPD5 EEF1E1 DYNLT4 EVL GLMN WIPI1 MEIS2 ASH1L NAV1 FAM174B LYAR RPL22 SCPEP1 TMEM107 PIK3CB CDC42EP4 PDLIM2 SRSF3 AK2 S100A16 CENPH RPS6KA2 TIMM8A EBPL PARP11 PREPL CSNK2A2 PTP4A3 OSGEP UTP11 FRS2 KIF3A SLC25A5 CFAP276 SRGAP3 VIM HS2ST1 CHML TANC2 TP53I11 SLC39A14 ATP5MC1 FDFT1 IER5 MRPS30 UQCC2 LRRC2 RAD51C ALCAM CCDC13 HSPBAP1 DDX39A TEX9 IFITM3 TOMM40 CMTM6 IST1 ERLN MT1E TMED1 ITPR3 PPP1R9A LSM2 ATPAF1
Column: EMS143927-supplement-Supplementary_Tables.xlsx-Table_4A-Unnamed_39

Genes (1466): CLIC1 RNF167 WASF1 DLX3 DNAH9 VAC14 NEDD4 MCM2 SDHD OLFM2 SERBP1 SAMM50 CD24 TCEA2 TSPAN6 LIN28A LOX TPD52L2 RPL9 XRN2 STK26 RPL24 SLC2A8 HIKESHI POLD2 MIS18BP1 MRPS21 APLNR CNTFR WWTR1 PHKG2 NDUFB1 IFT25 PUM3 HSPE1 ZDHHC16 RNASET2 EMD HNRNPA1 TRAP1 ZDHHC12 PIM1 TXN SEPTIN6 RPL39 PNKP CLDN10 SKP1 VIM SMIM26 TDG H2AZ1 PRKCSH RPS28 LRRK1 RPS9 RPL4 CENPF NTS PNLIPRP1 SLC33A2 C11orf58 RPL10A PMP22 MDK SNRPA PRELID1 NIPSNAP1 RPL27 PIN4 BTF3L4 COMMD6 SELENBP1 NSDHL HDHD2 RBM25 RPL38 UBL5 RPSA APELA SNAI1 SLC3A2 SMC3 LRIG3 BAIAP2L1 MESP1 FOXF2 DLL3 RPS12 CLDN6 POLR2E ERAL1 UQCRFS1 SUMO2 QRICH1 FAM89A FGF13 RXRG LAPTM4B RPS18 PFN1 BLMH GPR108 LYPD6B TIMM10 PSME2 EIF5A ATP5F1B FSD1 RPS6KA1 TBXT UAP1 FIG4 DAZAP1 NGRN LSR CDH3 ATP5F1C AP3S2 RAD51 HM13 CS LARP7 HINT1 SNRPD2 SLC25A6 MCM7 NDUFA6 GSTP1 ALDH1A2 RNF146 ATP6AP1 VPS52 NUP93 SLIRP GPS1 MRPL57 PHAF1 PFDN5 SDR42E1 ANXA6 KIAA1958 PDHB PPP3CA HMGB1 LAS1L NOP58 GYPC ICMT FAU RPS6 PSMB2 WNT8A TMEM258 PMAIP1 AMIGO2 OSTC ZNF580 MRPS34 COL13A1 GAMT DCLK1 EEF1G MESP2 DPF2 COX5B EDNRB PSMB7 SOD1 SERF1B TARBP2 CLIC3 VMA12 ARL6IP1 FAM91A1 RPP25 RPS15A HNRNPA2B1 TMSB10 TRIOBP ITGAE ALPL CTSA SLC43A1 EZR MTHFD1 HYAL2 ITGA5 ITSN1 CDX2 NECAB3 PRCC PDCD5 BNIP3 SARS2 PTPRA NASP COX6B1 SCNM1 COX8A NETO2 SNAI2 IL1RAP RAB8A MRPL23 SPMIP8 HAUS7 GPX1 HIGD1A DACT1 GRHL1 CRYBA1 CENPW UQCR10 TBX6 RBX1 AIMP1 HDDC2 PSMA3 PLTP RPS3A PRDX4 VAMP2 YWHAE SLC7A8 SPG21 PSMB1 OVCH2 CKB SERPING1 SYT6 CYP2S1 CWC15 ATP5MG P4HB TCN2 PABPC1 ATP5IF1 MMADHC PDXK REEP6 NME2 NUCB1 CYCS MAPKAPK3 FAM32A PCBP1 RCE1 HOXB5 ANXA3 GADD45G ENHO GFPT2 GGA2 MRPL28 COLEC12 PPM1G COMMD1 PSIP1 SGTA MAF1 UCHL1 EIF2AK3 POLR2I RPL18 RPS3 GLOD4 RPS15 EPDR1 MRPL27 SFRP2 RPS14 DGCR6 PDLIM7 GFUS ZMYND8 UQCRB RPS29 SNRPD1 BRIX1 PAAF1 POMP ACOT13 RNF34 PSKH2 HMGA1 SOX2 SNRNP27 RPL27A SEC61G WLS EIF4EBP1 SOCS2 UBL7 TDRKH CDK5RAP1 DGUOK CSTF2 RNF187 MYG1 C1QBP RNF10 MAL2 ATOX1 POLR2J ATP5F1E AMT WNT5A SF3B6 RPS17 EFEMP1 DYNC1I1 RAC1 GSTO1 C19orf25 SYNGR2 NEDD8 PRPF31 HNRNPK SGK1 PHC2 CHURC1 BUD23 HSP90AA1 PGK1 STK17A PREB GATA5 TXNL4A EAPP RNMT ACKR3 IDO1 ATP5MF LSM4 NECAP2 ZNG1B ATG4B RNASEH2C AKAP9 CCS PDGFRA DNAJB12 SNRPN UFM1 SNRPB2 ACSS3 CD1D BUD31 FLOT1 PCLAF FEN1 SELENOK ACP1 SAP18 F2RL1 PSME3 RPS27 MRPL38 RPL23 BOLA2B HSBP1 DBNL RNF7 SMARCD3 PRDX3 FGF3 TOMM40 TOR1AIP1 UBE2D3 RPS24 CDH2 MYBL2 NRBP1 RCN3 RPL18A NDUFA7 SNRPE SREK1IP1 LDHA TSEN54 RPL36A KDR DEK RPLP2 SH3BGRL3 TTC4 ERH WDR83OS ANKRD35 CCND1 COX7A2 UBB GPRC5B SIGMAR1 PAICS RPL7A SRSF3 DLX5 ZNF133 TMA7 PSMA4 LAMTOR4 S100A11 ROMO1 DCAF13 AUH MAPK3 METTL5 STOM DBI MDH2 ARL4A HAPLN1 TFAP2C SIVA1 MANBAL KCTD5 HVCN1 ILF2 SLC25A24 PDLIM4 FOXF1 MRPL50 RPS23 HNRNPDL TNIP1 MRPL22 MTMR14 FKBP1A DUS1L CXCR4 RAD23A ALG3 COTL1 H4C11 PIGT ACTMAP SLC75A1 NECTIN2 STK25 EHMT2 WNT6 PPM1H TMEM88 ESF1 SLC25A11 IFITM1 USP11 NACA RPS4X CRLF3 TBC1D17 ATP6V0C PTPN5 SLC2A3 MT1H ACTN1 GNAI2 NKIRAS2 HSPD1 MBOAT2 BLCAP F11R HAT1 RPS16 AP3D1 ARPC1B ZPR1 PPIG NAPA MGST1 ATP6V0E1 ZFP42 HMGN3 RPL36 TIMM13 NAA38 RND2 RPL15 MDH1 MRPL13 PLEKHJ1 HELLS UBE2V2 UTP4 NHSL3 TOMM7 MMS19 POLDIP2 EIF3B PCGF6 EIF2S2 SART1 SRRM1 B4GALT7 ENAH H3-3A UGDH ARFGEF2 ETV4 YME1L1 DIAPH2 PPA2 SSR4 RPS21 ATP6V1B2 SUB1 RPL39L HNRNPF RBM42 TMBIM6 ANXA7 ASH2L NDUFB2 BAALC NLE1 DPY30 HARS1 PTGES2 EEF1AKMT4 DNAJC8 SLC25A3 RBM23 FXYD6 NOMO2 HNRNPC SET TMEM54 AP1M2 BRMS1 CFAP410 CAPZA2 DBNDD2 PATJ USP18 FAM241B IL13RA1 PODXL PRPF40A MCRIP1 ALG1 GOLM1 FKBP3 KRT8 SCG3 PTP4A1 GPX4 LY6E DAD1 TMEM256 NDUFA10 DNAJC15 RPL36AL LDB1 ANP32B BBS2 LARGE2 COPS9 BCHE YBX1 FARSA ANG LAMTOR5 CLK3 CXCL12 CIRBP ATP5F1A MTUS1 LIMD2 HSPB1 COL1A2 TPST2 TSR1 DDX19B RPL35A TUFM RDH12 EPAS1 CDC37 ATP5MK BANF1 RTRAF PITPNA MED28 LDAF1 RPL26L1 POMGNT1 RUVBL1 MRPS14 CCDC160 DNAJB1 PTPRM TEAD2 GNL3 CALM1 ERP27 CRB3 GATA4 RPS11 GCSH FBLN1 ADPGK WNT3 MTPAP RPS20 AHSA1 RASL11B CARHSP1 COX17 POLE3 MOAP1 CDC123 CAPG GORASP2 KTN1 TMEM108 AP1M1 SELENOF NUDT5 KLHDC3 COX7C SLC7A3 SNAPC1 TRMT112 SYNE4 RPL12 UBA1 P4HA2 PAPOLA TM7SF2 NUDC DYNC1I2 PIP4K2C MAGED4 PAIP2 NUDT16L1 HES1 TIMM8B FAM133B SGSM3 MRPL21 STMN1 TXNDC12 TNFAIP1 MAD2L1 NELFCD U2SURP ADRM1 GET3 PRCP MIX23 GRHL3 YIPF3 BNIPL RPAIN MRPL33 UBXN1 SMIM24 PSMD7 CLK1 CADM2 TRAPPC2L RBFOX1 SARNP CNTNAP4 AATF ENY2 MRPL47 PCCB MT1X PSMD2 C11orf24 NSA2 SRP9 NBPF1 CYB5R1 LDHB EIF5B SNRPB HMGN2 CTXN3 MSN KDM5B SRPRA CHST6 PPIA BBS4 RPL22 PLXNA2 BAD RBIS GRN OCIAD2 ZNG1A CALCB PPDPF TMEFF2 HAND1 DMAC2 HOXB1 CHKA UQCRQ MRPS28 PSMA2 RPS19 LSM5 MRPL42 SULT1A2 CUEDC2 IRX3 CFC1 ENO1 CPXM1 PSMC6 ARHGAP8 PRKDC NSFL1C DHCR7 RPS13 PRMT6 CAP1 DLL1 NAP1L1 SNRPD3 ATRAID MFAP4 B2M SMC2 MOXD1 SURF4 SEPHS1 YTHDC1 OTX2 NDUFAF4 STUB1 RPA3 ASCC2 FAM162A CORO1B ATP5PB ANOS1 RBM8A PSMB5 UBA52 RRAS NIPA1 TUBA1B FRG1 THOC6 DCTN5 OAZ1 TMEM14B ZCRB1 COPG1 HDGF MSX2 SNU13 BCL7B TFAP2B PRDM1 RANBP1 IFRD2 ARLN MT1F SLC27A3 RAN CCM2 UBXN4 FBXO42 ECHS1 MEIS2 ABHD6 MZT2A MRPL51 HMCES PLS1 LCMT1 UBE2L3 RPL41 NDUFB5 TMEM161A MIIP TACSTD2 DGCR6L PTOV1 HOMER3 WBP2 TRADD DUSP26 DAB2 RPL31 FDPS TSPAN15 PTMA POLR2K RPL17 EIF3G CSNK1E SLC25A1 WDR18 RPL29 IER2 NMRAL1 WNT5B VPS29 BCL7C ALDH9A1 ECRG4 RPL10 TUBB4A KRT23 YARS1 GOT2 LCK DUSP3 SYF2 FBXO17 RSL24D1 CALM2 DAP DHRS11 EPCAM C19orf53 CHID1 SLC29A3 ATP5PF ID2 RBPMS2 PPP2R1A ELOC TMEM101 NMT1 COXFA4 NNAT HOXB2 ZMAT5 CBLC RPL37A PSMA1 VAPA TCTN3 RABGAP1L PHPT1 CNN2 BCCIP BCKDK ACADVL HDAC3 SEC13 RAB34 RPS27L APMAP PINX1 HPGD GPI CISD2 BCL2L1 NDUFAB1 CSNK1D MYL12B MRPL11 EIF1AX FTSJ1 ZFAND6 THY1 SNRPF COA4 CDC26 HINFP CKS2 SSB RFC2 MRPL39 MYL6 ARPC3 TBCA RTCB F2R DYNLL1 SLC39A1 AK6 COPS7B GDPD2 HMG20B PSMD3 YPEL3 NUBP1 C9orf78 EDAR PGS1 SS18L2 DYNLT1 POC1A MT2A TFAP2A QNG1 LEF1 FGF17 RHBDD2 HOOK2 BOLA3 EIF1 DUSP1 ACO2 CACYBP COX16 FBXO7 PSMA5 ITGB1 MRPS18C ANXA9 EEF1A1 SLC39A4 RPL5 SMARCB1 H2AZ2 SLC25A39 SNRPG PEX19 SSBP2 NDUFS6 BSG PTMS EXOSC8 NXF1 FOXH1 ATP6V0B YBX3 SEPTIN7 NDUFB11 TPI1 ADM SOCS1 NAE1 MAP2K2 CETN3 DDX18 HACL1 NDUFA12 LSM3 ANAPC16 PKP2 TWIST1 OST4 AAAS RPL13 SRM TPR UQCRH GRWD1 AP2S1 TMED4 GNB2 RAB1B TPRKB RPS4Y1 RPL7 SF3B5 RPL13A NDUFA11 PACSIN3 RARRES2 SNRNP70 CERS4 SHMT2 CDK16 TPD52 RPL37 MSGN1 HAS2 STIP1 ARMCX3 ZNF511 TOMM6 UBE2D1 EIF2B1 ELOB RAE1 FKBP4 COX4I1 ARAF CMC2 NOP10 GPR50 COL5A1 TAGLN3 PRDX1 CDC20 PNISR TAGLN2 SCAMP3 ATP1B2 RRP9 GATA6 CCT8 WDR1 QDPR IDH3G LSM7 RPL32 MPV17L2 CRIPTO WDR20 GSS RAB11B G6PC3 RPS27A RPS2 LUC7L3 GTF2E1 PMEL CDH11 PDHX NPM1 FLAD1 CA3 COX7B GDF1 COX6A1 GTF2H5 TERF1 TALDO1 CCDC12 PUSL1 ITGA8 CLDN4 POLR2L RPL6 CCDC152 CETN2 SON SMARCD2 RND3 KPNA1 UPF2 EFNA1 PEBP1 LMAN2L DOK6 CKS1B TAF9 ABRACL HNRNPD APEX2 RPL11 ABCC12 TMEM14C MRPL52 CHMP5 SLC66A1 NDUFB7 CENPN CCDC86 TMEM191C EIF3E TMEM52 COL6A1 EGFLAM TMEM191B XRCC5 NDUFV1 ZNF836 SLC29A1 CD2BP2 RPL26 ARHGDIA NOC4L RPS10 SLC39A8 CCT2 ZRANB2 TMEM167A TSPAN18 DLGAP4 RWDD1 SYNGR3 ATP5MC1 MGST3 GNPDA1 PHLDA1 LDOC1 ZNF649 RPL21 NDUFV3 HSP90B1 EVA1B ANAPC11 CENPK ATP5MC2 PPAN GRTP1 LSM8 TGIF2 WDR74 ATP5PO OLFM1 YIF1B STRA6 LRPAP1 TMSB4X GALT VMA22 LPCAT3 THRB ST6GALNAC3 RBP1 DDT TIMM17A NDUFA5 TMCO1 DAXX ATP5ME POLR2G TRIP6 LYPLA2 ZIC3 NDUFB3 PSMF1 ADISSP MCAT DIPK1B AGTRAP REC8 CCDC90B ENPP1 CERS2 MRPL20 UPK2 COX20 CNDP2 ACAT2 NAA10 IFITM3 PARL RPS25 SEC62 GNG5 MEIS1 MAOA DPAGT1 UBE2T MICOS10 NDUFA2 NDUFB6 ALPK2 SRP14 SSBP1 PTPRZ1 GIT2 SELENOW KHDRBS3 GCAT PSMA6 CBS NPFF ARL3 NUDT10 CTSD SUPT16H CHCHD2 CDC34 EIF3M HSP90AB1 SHISA5 BCKDHA SF3B4 RPL14 COPZ1 ABHD11 TSR3 HAUS1 PRNP DPH3 RPLP0 TMEM265 RASSF7 ABHD4 SLC30A5 JAGN1 TPT1 COA1 HPRT1 ENPP2 NECAB2 FLOT2 REEP4 NHERF1 RPL35 PDCD10 CHCHD1 PFDN4 GJA1 ISYNA1 RPL23A CIAPIN1 BEX2 FTL CCT6A RBPMS NDUFB10 TOMM5 RPS26 RUSC1 RTN3 SPARC PTPRT SRSF7 NDUFB8 UNG GCDH SRA1 NDUFS5 CRIP2 NINJ1 DNAJC19 CARS1 PTTG1 RTL8C SAP30BP CAMTA1 MLST8 PHGDH FECH LSM6 NDUFS4 NEU1 ATP5MJ H3-3B NDUFS7 ID3 C11orf98 ANKZF1 RTF1 SEM1 ATP6V1G1 PARK7 MT1E UBE2N ATP5MC3 KDELR2 CYTH2 BLOC1S1 SLC50A1 HOXB6 COQ4 TINF2 LGMN CCDC124 AGPAT2 MRM3 SELENOP MACROH2A2 RNF181 SEC61B COX6C CYP27A1 AKIRIN2 BAG1 THAP11 PRSS8 FREM1 YTHDF2 PSMA7 PIM2 TCEA3 CFAP95 MRPL14 HSD17B4 SKA2 IDH1 SELENOH SERPINE2 MYL12A OAZ2 HERPUD1 CD44 GADD45GIP1 C12orf57 CLPTM1L NDUFC2 PGAP2 RPLP1 PSMB6 MCRS1 HSPB8 NKD2 HES4 SDR39U1 NHP2 OVGP1 ACO1 CNBP SNRPC RALY BAMBI MFGE8 SLC25A17 PRDX2 PYCR1 JKAMP EEF1B2 FYN TMEM147 YJU2B DMD TUBG2 RPL34 TCEAL9 L1TD1 MT1G STXBP2 ALDOC RAB7A ARL2 SRP68 UCP2 AUP1 WSB2 MMP2 CNPY2 UQCC5 TSLIG1 NR1H2 AK2 PDE4D H4C3 SINHCAF MCM5 POLR2F PDPN KCNQ2 NDUFA1 RACK1 RPL3 RPL19 COX14 ERP44 NT5DC2 NDUFB9 FAIM2 DRC7 MIF TRAIP MRPL41 INHA NDUFC1 NOB1 PMPCA FASTKD4 ESD CIB2 PPP1R1A EIF2B5 SERF2 MRPL4 RNF145 BEX3 COA3 CENPT NDUFB4 HDHD5 BTF3 TSR2 NDUFA13 RSPO3 KCNJ13 ATP5PD EXOSC1 MORF4L1 HOXD1 TMSB15A TMEM59 RPS5 RSRC2 ILKAP ERRFI1 LAMTOR2 MEIS3 NOPCHAP1 CFC1B FASTK ARPC2 CNIH4 MYBBP1A CCT5 H1-10 PET100 TRIML2 HEXB TOMM34 AKIP1 TBC1D2 SLC25A4 NME1 DYNC2I2 ATP6AP2 ST8SIA6 HIGD2A GAPDH HPS3 CSRP2 GBX2 KDF1 MAD2L2 STMP1 AAMP TXNDC17 PPIF DDIT4 TMEM59L UQCC2 KCNK17 MXD4 EEF1E1 SYVN1 PSMB3 JAM3 ITGA9 CHLSN TSPAN33 PRMT5 RBM39 SMN2 CBX5 JMJD6 PELO TAF6L CBX3 CHCHD3 SOX4 SLC22A17 TMEM39B HMGN1 TDP1 B3GNT2 ASS1 FBN2 HMGB2 TSTD1 RPS8 CDX1 MRPS18B GALK1 SCRN2 PDXP DLX6 ABCB6 PPP1R17 MZT2B RPS7 FAHD2B GLO1 AKAP8L RAB26 SUMO1 OS9 FABP5 CDK9 GTF3C6 UNC5C UQCR11 RPL30 DMAC1 GGT5 HRAS
Column: EMS143927-supplement-Supplementary_Tables.xlsx-Table_4C-Table_4C_Marker_genes_adj_p_value_0_05_in_each_cluster_within_the_subset_dataset_of_Fig_3D_as_calculated_using_Seurat

Paper: PMC9109599 (part 2 of 4)
